Paper: PMC6827202
Gene lists read by software from the paper's tables and supplementary files (Rummagene). Names were converted to human gene symbols, whatever the organism studied; row order is not kept.

Column: 12862_2019_Article_1497.nxml--Gene
Caption: had by far the highest differentiation for both metrics (FST = 0.930, Dest = 0.96**2**)  Description and primary function of SNPs with highest estimates of FST (> 0.44) and Dest (> 0.52) and/or excess ancestry based on bgc analysesANG2AP3B1EIF4G3F9FUT8NLNPLIN2ROPN1LSCRG1TGFB3TRPM3
Genes (10): AP3B1, EIF4G3, F9, FUT8, NLN, PLIN2, ROPN1L, SCRG1, TGFB3, TRPM3
